Paper: PMC12077188
Gene lists read by software from the paper's tables and supplementary files (Rummagene). Names were converted to human gene symbols, whatever the organism studied; row order is not kept.

Column: mbio.03981-24-s0001.xlsx-SL_metabolic_processes-gene
Genes (49): SGPP2 PPP2CA FUT4 AGK CYP4F22 SPTLC3 ST3GAL1 HTRA2 NAGA PNPLA1 A4GALT HACD3 GALC SAMD8 SPHK1 ENPP2 GLA TECR CLN6 HEXB NAAA DEGS1 GM2A PLA2G15 P2RX1 SPHK2 ASAH1 CPTP FA2H SGPP1 SUMF1 FADS3 FUT7 TEX2 CERS5 ST8SIA4 NSMAF PPT1 HACD1 SGPL1 ST8SIA6 UGCG SMPD1 ST3GAL2 ELOVL5 PPM1L SMPD3 ELOVL7 B4GALT5

Column: mbio.03981-24-s0001.xlsx-SL_biosynthtic_processes-gene
Genes (27): CYP4F22 SPTLC3 ASAH1 B4GALT5 SMPD1 FA2H CERS5 SGPP2 A4GALT FUT4 HACD1 PNPLA1 SAMD8 ST3GAL1 P2RX1 ST3GAL2 UGCG ST8SIA6 PPM1L SPHK2 ELOVL5 SGPP1 SGPL1 DEGS1 ELOVL7 HACD3 SPHK1

Column: mbio.03981-24-s0001.xlsx-SL_catabolic_processes-gene
Genes (12): SMPD1 PPT1 GM2A SPHK1 SMPD3 GALC NAGA GLA HEXB ASAH1 SGPL1 ENPP2
